Source: Rummagene, which extracts columns of genes from supplementary tables. Genes are given as human symbols even where the study used another organism, and not in the table's order.

Genes (33): SERPINA3, FOS, DES, FOSB, VCAM1, EGR4, HBB, TNC, BMP5, AZGP1, MC4R, CX3CR1, HLA-DRB5, LRP2, CHRM5, ITK, FCGR3A, MBP, NPPA, AQP1, HDC, IL6, DUSP5, ZFP36, SERPIND1, HTR3A, BAIAP3, GPR37, HBA2, GRIN2B, NR4A3, MMP19, HSD11B1
Column: oncotarget-07-87402.nxml--Symbol
Caption: expressed in ≥5 of the 10 pairs (Figure 2). Out of the 8850 DEGs, 2**4**  Differentially expressed genes in ≥8 pairs of the samplesSOCS3CH25HCD163CARTPTKCNH4CDH19BLNKGCNT4TNFRSF12ACD244LGR6STRA6SH3TC2DCSTAMPCNDP1PNMA6ASLC5A11KIF19FREM3DLGAP1-AS3C20orf166-AS1NPAS4HMGA1P7C11orf96TMEM233TMEM215CTXN3LOC643711LOC100130331CD24BRE-AS1LINC00507

Genes (25): PNMA6A, LGR6, CD163, KIF19, CD244, NPAS4, TMEM215, CNDP1, CTXN3, STRA6, FREM3, C11orf96, CH25H, SH3TC2, GCNT4, SLC5A11, KCNH4, SOCS3, TNFRSF12A, CDH19, CARTPT, TMEM233, DCSTAMP, CD24, BLNK
Column: oncotarget-07-87402.nxml--Symbol_1

Paper: PMC5349997
